Paper: PMC5370508 (part 3 of 4)
Source: Rummagene, which extracts columns of genes from supplementary tables. Genes are given as human symbols even where the study used another organism, and not in the table's order.

Column: jcav08p0646s2.xls-DiffMethylation_zsy_controlnorm-UCSC_REFGENE_NAME
Caption: Supplementary Table 2. Micorarray analysis of methylation profiles between TE-1 and TE-1/R cells  Click here for additional data file
Genes (1904): CCDC160, CORIN, ATOH1, SUCLA2, CHUK, SLC6A12, GRIK5, ACP7, VSTM1, CPNE2, COL19A1, GRXCR2, COL4A2, PDE1A, SERPINI2, OR6B1, MYO1F, GPR137B, NPY5R, S100A9, FANCF, NXN, TRPM2, PCDH18, UTRN, IGFBP6, RORA, ZNF773, CST9L, OSBPL6, SLIT2, NR2E1, SLC38A8, CHCHD5, TAF7L, CASKIN1, GATB, MYOM2, ZNF154, OTP, BBS2, ELOA, B4GALNT4, CBS, SORD, PADI1, ITGA11, HCN2, ULK4, RGS7BP, IL9, TMEM181, CRACR2B, SOFU1, PNMA3, HLA-DQA2, KDSR, PGK1, GABRR1, RNF215, HS3ST3B1, MAST3, CCDC146, FGF10, LRRFIP1, MT4, NECAB1, KRT77, ATP10A, PARVA, BTNL2, GULP1, CUL9, ZFYVE28, C22orf31, BMP7, BDKRB2, RBM11, ROR1, CRIPTO3, FAM194C, ANGPT1, ZNF749, GRAMD4, OR5A2, DPYSL4, FBXL16, TUBB2B, ST3GAL6, MUC12, LACTB2, DSPP, ZP1, RBP2, TSPAN5, SERINC5, SLC22A23, RCBTB1, DLGAP2, SCN9A, TMSB15A, ADAM2, STUM, TAP1, ABHD4, CRB1, CLPS, ILDR1, ZNF556, EFNB2, SV2C, SLC52A3, SDK2, LMTK1, DDX5, QPRT, HAPLN3, SAP30BP, INSM1, SLC18A2, HLA-DRA, CWC25, NLRC5, PDE12, ALDH2, SLC16A10, AHSG, CP, POLR2K, FAM167A, SYTL3, NRSN1, PLXNA4, EXD2, GPS2, BTBD17, PIMREG, CYRIA, DLGAP4, CTXN2, PCDH11Y, FLRT2, C20orf202, ZCWPW2, DNAI2, SYT4, ZC3H3, NOVA2, LMOD3, TDRD12, CRYBB2, C14orf132, CLEC4D, COL27A1, ZYG11A, NEUROD2, MAMLD1, PLCG2, TMEM74B, RTN4R, WBP1L, DDX56, MCOLN3, CXXC4, XKR6, IRAK2, TMEM144, GLT1D1, OBSL1, SYNPO, ELFN2, IFT52, FOXI3, CDH13, POU4F2, RPA2, ALOX12B, CCNY, VSNL1, LYZ, NCLN, FBXO16, RPH3AL, ITM2B, NDUFC1, EFEMP2, HAND2, ZNF530, TTC29, DSG1, MIS18A, PLCE1, RPS15, ARNT2, GSC2, MYH10, GPC5, CTCFL, NMNAT3, CRTAC1, PYDC2, PSD, CYP1B1, NDUFC2, LUZP2, OVCH1, PLPP4, CPAMD8, SCOC, SPSB4, RGS21, PDCD1, BEST2, MTERF1, SHISA3, OR52E8, TIPE3, KIF6, LDLRAP1, VWA5B1, MRC2, CCL11, EPB41L4A, MAP1B, TBC1D5, HECTD3, DCAF8L1, PPFIBP2, C10orf90, PAG1, OR2AG1, KIF5C, RASGEF1A, SLC35E3, TRPM4, GRIN2B, CIB4, MEP1A, ATP8B3, BMS1, IGDCC4, TCN1, GYPB, HHIP, ZNF177, CABP5, ANK3, RAB11FIP4, PCDHB2, DNAH12, FOXQ1, HNF1A, PDGFC, LZTS1, FAM163A, SALL1, PDS5B, RESF1, HSF5, HOXD4, OSGEPL1, STOX2, TEX26, THAP6, PRKCQ, GRK5, ZNF25, DYRK4, CEACAM5, SIDT1, SIM1, IFIH1, PEX39, GRM3, CRH, VWA3B, TLCD3B, RFT1, ABCA1, MMP21, RFC1, ETV2, SMU1, RBM5, CDS1, GDNF, FAM124A, PLXDC1, SLC35D4, CRYGA, VSTM2B, TRABD, PACS1, FAM13A, SVOPL, NKX2-8, MAPK4, DOCK4, ADGB, VPS39, CRISPLD2, TOP1, ARHGEF26, ODAD3, HOMEZ, SLFN13, SNED1, EGR4, INPP5A, GIMAP7, CRYBG2, SCGB3A2, LRRC8C, AOAH, PRICKLE1, CDH6, DMC1, ST18, CYTH4, ITGAE, LINGO4, SOCS6, TARM1, ITGA4, DYNLT5, YPEL1, DLGAP3, SPANXN3, HEPHL1, SHISAL2B, VIPR2, CYP26C1, ZNF423, DRD1, WSCD1, IBSP, PKD2, MACF1, ZIC3, CLEC3A, CABS1, SLC6A13, CFAP100, PARM1, KCNG2, UCN3, VSTM2A, GALNT13, NR2F6, ANO9, GAREM1, GABRB1, PRDM13, B3GALT1, SPATA16, CFHR5, XPO6, MIA3, NID1, TCEAL2, DIPK1C, C3orf49, FABP9, GJC2, FAM78B, DGAT2, PAGE3, RFLNA, FGD5, CDH19, BMAL2, TLX2, ADGRG4, SAGE1, MGP, C2orf80, KRT26, ZFP82, CDCA3, DUSP9, NDUFAF4, ESX1, HRC, ZPLD1, FRA10AC1, SLC39A14, SLC6A3, THSD7A, CHST10, PDGFRA, KRT76, SPANXN5, MKRN2, TEX261, FRMD3, ZNF582, PTPRQ, OPRM1, HNRNPA3, CSMD2, PSTPIP2, COX7B2, POPDC3, ENPP5, RTN1, DOK6, ADAMTS19, PAX9, SNAPC2, TBC1D21, INSM2, CNTN4, NWD2, EBF1, ANKRD55, KCND2, APCDD1, DGKI, MAL2, ARMC3, IHH, RASGEF1C, LNX1, NSUN3, HLA-DOA, WWC3, F11, GCG, RIMS1, MSRB1, BTC, DDIT4L, APOB, VGF, CHST1, FGF14, RBM15B, ZNF717, KIF1A, KISS1R, GXYLT2, JAK1, ZNF280C, TNFSF15, ATP6V0A2, TRMT9B, SLC9C1, ZNF256, ARSF, TKTL2, TRARG1, SFRP1, PRND, AP1G2, EVA1B, FOXI2, OR5V1, KIAA0319L, IPO11, KCNJ2, PRKCE, SCRT2, CLDN11, SH2D1B, ZNF878, MBOAT2, MEIOC, TFAP2B, TRIM31, CRACD, ZNF575, ALX1, DYNLT2, EBF2, MXRA5, OLFM3, SPATA6, PIK3AP1, SORT1, FRMD1, SYNJ2, ZNF831, VIM, DNASE2, CEACAM18, KCNB1, NIBAN1, MAML1, AVPR2, PLEKHO2, ZMYND10, EAF2, MYRIP, CPLX2, TNS3, HLA-DMB, RARA, ABCA7, TRAM2, HOXA5, SLC30A4, ADCY8, ANKS1B, OR7D4, CCSER1, TNFRSF1B, EVX2, TMEM131, COBLL1, FAM216B, TMEM63C, ID4, WNT5A, SDC2, VWC2L, COL23A1, KLHDC4, SYT5, SCML4, TMEM170B, WASF3, PRKCG, SPOPL, GALNT6, PIAS1, NSUN4, FEV, LRRIQ4, C1QTNF9B, KCNQ1, CACUL1, GSTA5, VANGL1, TAF3, CRYGD, ABCC8, IL17A, DNAH7, PCDHB4, CCDC89, FBXO39, ZNF721, SH3BGR, LYVE1, CHRNB2, ZNF777, UNC5D, GIPC3, CDX4, KIR3DL3, TAFA5, GLIPR1L2, ADCY2, MYO1D, KLHL36, SPATA24, SLC40A1, SHCBP1L, TIFAB, NRXN3, OR10H1, COLGALT2, B3GNT9, DNAH5, UBASH3B, CNDP1, ARX, ZBTB7C, SPATA18, ATP8B4, ZSWIM2, TMEM156, FSCN1, BAIAP3, ITIH2, FAM135B, ASPSCR1, IL1R1, ZNF20, MTNR1A, JAM2, SLC25A26, TLL2, DAO, SSB, DLL1, SRD5A2, SNCAIP, PER1, FANK1, TCERG1L, NPFFR2, ZKSCAN4, RFPL4B, BRSK2, DIPK1A, SLC35F1, IGSF5, YBX2, CSRNP3, CD6, GALNT17, CIB3, EPS8, MTCL3, TMEM222, CD180, CD81, PGCKA1, FOXO1, TMEM18, CCDC69, SLC12A7, HMCN1, OR4K17, TOLLIP, EPHB3, NLGN1, PKDREJ, ELOVL4, DNAH10, SLIT3, PCDHB8, PAQR9, ADAMTSL3, RDH16, ZNF7, TREML1, DIPK2A, SCGB2A1, NDST4, SERHL2, NKD1, TGIF2LX, C2CD4B, SOHLH2, FEM1A, LMBRD1, NAV3, PNKD, PEBP4, EIF1B, GALNT10, PGD, SLC12A1, STK32B, SCN8A, MEX3A, PDHA1, ADRA2C, IFTAP, ADRA1D, MTHFD2L, KCTD13, HEG1, GREB1L, DLG3, MMD, OR51F2, TLR2, PCDHB16, EIF4B, PALD1, ZNF516, SIX1, ENPP6, XKR5, LCN1, HTRA1, AGO1, CRTAM, HOXD1, WNT8B, LRP2, CTSO, SHC2, CIROZ, GLMP, ONECUT1, NUP153, GALNTL6, HLA-DPB1, HRH3, NAGS, TRIM15, SLC25A10, SHISA2, PRDM5, ERC2, ARPC1B, EDDM3A, LRRIQ3, HS3ST5, PGM2, SLC16A2, ARID3C, ZIK1, GLYATL3, FAP, TNS1, MTMR6, OTX2, HAUS3, TSPAN1, MOXD1, FNDC1, VAT1L, PPP1R12C, SERPINB13, OR7A10, AKAP11, LPIN3, FOXC2, USP30, OSBP2, CACNG4, SLC10A4, KNDC1, CSTF2, FAM171A1, TMEM207, GINS4, DMRT1, PABPC3, PRIMA1, ASPNAT, GPKOW, NOTCH4, CALR, TBC1D1, PSMD1, ANKRD7, CCDC3, RAB8B, NADK, CCDC57, SH3BGRL2, CNKSR3, TRPC3, CYP2E1, IGDCC3, SLC19A3, FRMD4A, PCDH20, ADARB2, SMC5, SNTG1, HOXA3, STING1, OR51E2, PLA2G3, GLP1R, RSL24D1, MAP2K6, SALL4, ASPHD2, REEP2, ZFP90, CEP135, FAM149A, GPR68, CYP4F22, FETUB, ZBTB39, TNIP3, TACR3, TCEAL6, TEKT1, TRIM58, IGLON5, STK25, LRFN5, VENTX, CAMTA1, ITGA8, NBEA, TUBGCP6, ARHGAP22, CST5, NEGR1, BRS3, RAB37, MYO10, BARD1, KCNK9, TMEM196, NALF2, ARHGAP35, GPR15, PKHD1L1, WDR86, TEX2, FABP5, SSTR3, CCK, GNG11, TMEM132D, MCM3, LMNB2, NMUR1, GPR39, ZBED4, GPR45, ADGRL2, CYP3A7, TBC1D32, CARMIL3, PIH1D1, ZDHHC21, GJB2, SUPT3H, TGFB1, CHRNA7, MTM1, PRRT4, MEDAG, TMEFF2, SPATA6L, LAMP5, CACNG7, LTF, SLC25A30, ZNF573, ZNF844, SPIDR, FAT2, WDR49, GABRQ, OTOS, NDST3, CCDC63, RTBDN, CRCT1, LIPJ, KRT25, HLA-DQB1, RAB9B, CCN1, ADGRB1, HSD11B2, CPXCR1, PRDM8, ULBP1, FAM184B, CNTNAP2, KANK3, AMOT, SRFBP1, PNPLA3, GRID2, ELSPBP1, C1orf87, DPF3, TFCP2L1, IFITM5, DUSP18, KSR2, MAGI2, GPR4, CAPZB, DRC5, RNF17, MORN1, HCRTR1, TG, RBBP7, CCDC28B, CACHD1, AP3B2, VN1R1, LRP1B, GNG7, ANK2, PDZRN3, ZNF442, PRR16, PCYT1B, FRMD4B, CEP15, DCUN1D1, BRINP3, ZNF418, C1orf185, CYB5R1, CDK15, KIF12, SLC24A2, DMRTA2, PDE3A, COL26A1, NEURL3, TSNARE1, DZANK1, QRFPR, POMP, MAML3, RBFOX3, DACT2, GPR6, NEMP2, SLC22A3, ZNRF3, FBXO2, MAPK10, RRM2, CDO1, CLEC17A, ANKRD34C, BCL2L2, IMPG2, MCMBP, ACTR3C, SHISA6, TMEM163, TBX6, FAM171B, LRRC4B, ADAM23, GABRR3, FREM1, OR10A5, SFXN4, GPR153, ROBO2, DBX1, BMP6, NOL4, ZFPM2, STX7, GAPT, GPR19, CD28, TMEM39B, MCF2L2, FILIP1, TAL1, TLR6, OVOL2, C4orf50, ZNF560, CSTL1, EPDR1, ANKRD1, C18orf54, RNF152, IL2, GABRG3, TTC39A, SLC48A1, PTCD3, PDHA2, KRTAP24-1, PRKAR2A, CRABP2, NAA11, ODAM, ZNF532, ZHX2, LMAN1L, MCEMP1, PTH1R, UNC5C, MFF, PSMB11, RNF11, SHANK2, CXCL2, LMBR1L, DCC, NKX6-1, ANKDD1A, IRX6, ZNF827, TAS1R2, ZNF536, GRIN2C, MYO6, CIMIP2C, PNMA8B, ANKRD37, NFKBID, DNAH2, ZSCAN1, NUBPL, SLC14A2, ID2, GALNT18, IGFL2, MGAT4C, ZNF804B, WNT6, ZNF385D, CARM1, GHSR, IL17REL, TMEM174, CLYBL, RHBDL3, VWA2, CCDC177, EPHA7, FTO, TMEM273, SPINK13, LGR5, FZD3, BAHCC1, TEP1, GALNT9, HOXD9, IGSF21, NKX2-2, DOCK3, TMEM47, COL5A3, LPIN2, CDH11, ANTKMT, HCAR2, SIX6, FGF19, CHRNA9, TECTA, ZBTB5, M1AP, HSBP1L1, USP29, EBF4, COL24A1, HCRT, WDR72, ALKAL1, SPATS1, PLXDC2, ZC2HC1B, NLRP2, ZNF17, GCA, CALY, COL20A1, PDE6H, OR4K2, TRNT1, MPP4, GPR55, HAPLN1, OR7G2, L3MBTL4, KCNK4, C2orf72, HDAC1, OR5AC2, WNT9B, FMNL1, TLX3, WHAMM, GPM6B, MYO3A, MDGA2, CEACAM7, ADAMTS6, BICDL2, ASIC2, OR6S1, DRD5, STRN, PRXL2A, ZNF141, RAET1G, SLC6A1, ADGRB2, HOXD13, CCDC149, MYT1L, MAGEB4, ENPP3, ITCH, CERCAM, TEKT3, ABTB3, PKD2L2, SCGN, MMEL1, STAM2, FAM3D, ST8SIA6, INSC, BAG3, RBMX2, ACKR3, NDNF, DCTN2, TCEA3, MMRN1, TTLL7, DNAAF9, TRIM62, TRDN, CDC42BPB, TMEM65, EPHA1, MED13L, RRAGD, DISP1, PDCD1LG2, FEZF2, FUT9, TENM2, KCNK12, TEX13B, DAW1, IL20RA, SPIRE2, BLOC1S1, OLIG3, UNCX, SH3PXD2A, SRGN, ZNF347, SLC17A6, F13B, PEX7, PCK1, LOC728743, SYCP2L, SCN10A, FAM178B, PHACTR1, KLHL14, PTTG1, STX8, SYTL2, HOXD12, IGFBP2, PDE3B, GLIPR1L1, HELT, KRT27, PAX1, COL3A1, AK9, GUCY1B1, RNF145, URAD, SMIM21, GRIK3, PKNOX2, CBY2, ANGEL2, BLK, C3AR1, ZFR2, PRICKLE2, ENTHD1, LY6G5C, OR5D18, TSGA13, RSPH6A, C1orf146, LYPD5, SOD3, PCSK2, OLIG1, GATA4, MEGF11, TGIF2LY, KCNT2, ZBTB38, WNT3, IZUMO2, IL1RAPL1, KCNH7, SPEF1, ERMP1, DGKA, RASGEF1B, HPD, ADAP1, C2orf66, VWA5B2, SOBP, KIF5A, LHX8, OR52B6, ADRA2B, CD40LG, TOP3B, RTP5, MYL5, DNAH6, SYNDIG1, TMPRSS11E, MGARP, SLC34A2, LCP1, RASL11B, ANKK1, CPXM2, NPAS1, CBX4, MESP2, TNNC1, RGS17, ZNF570, SPATA9, FBN2, RING1, PLEKHH3, IL12B, KLHL32, LRMDA, ACAT2, RFX4, ZNF69, B4GALNT3, KBTBD11, MAGEA4, NTN1, NPY1R, IDO2, ST8SIA1, FPR1, GNL1, C7orf57, LIN28B, BCL6, CHODL, VOPP1, ING5, MAST1, DEFB132, C20orf96, TAFA2, PLAC8L1, HLA-DPA1, CENPW, PLEKHF2, FRMD6, SLC31A2, ZNF136, CNPY1, N4BP3, UNC5A, SLC27A3, CHCHD6, CELF5, SDR16C5, CDK5R2, RBM20, STK38L, PSCA, GPR151, DSCAML1, ZNRF1, MSTN, TPPP, HDGFL1, TPH2, DCPS, ATP8A2, NRK, FBXL18, SEMA4C, EPHA10, ERICH3, PRLH, METAP1, JHY, SERPINA6, SH3BP4, UNC5CL, GALR1, DKK2, DCK, CACNA1E, GHITM, PPIL1, OR2B2, ATP13A4, KCNG1, REXO2, MCC, PMP2, UGT8, RAB3B, SELENOO, PAQR8, OSTN, MERTK, MAGEA1, LEP, EFNB1, DPYD, ST8SIA5, ADCY4, MRGPRX3, STK32C, IQCF6, PGM2L1, ITGAX, KCNB2, SLC35D3, FKBP8, CAMK1G, PTF1A, TRIM2, BMP2, SKI, SAMD9L, VEGFC, BARHL2, SHISA9, XKRX, DDC, HES3, RP1, NIPAL3, IGFL1, AFP, LRFN2, CLPSL1, CFAP65, GALNT3, DPYSL5, TWIST1, CTDSP1, PHETA2, MBD5, MAN1C1, CCDC141, C11orf87, HAL, ISL1, AP2A2, TINAG, ADAM19, EPG5, ZBTB7A, CHGB, GPX6, C1QB, C5orf52, RAI2, WNT7A, GK2, TMTC1, CHSY3, KYNU, C1QTNF7, CETN1, SCP2D1, PDE1C, TRPS1, EMC9, GPR143, FBXL7, NADSYN1, GRB10, PELI2, NINL, CCDC25, IRF8, TENM4, ZDBF2, OR10H2, SHANK1, TSBP1, GLIS1, SLC9A5, PIEZO2, EDNRB, CDPF1, KIR2DS4, IQSEC1, FAM24A, MC2R, SUSD1, ZMYM1, CELSR2, REM1, COL1A2, TNFRSF19, BCHE, SYNPR, FAT3, CDH16, ALK, DEFB108B, DENND5B, TIAM1, CHST11, IGSF9B, SOX5, ZNF236, MAP9, AP1M2, SLC1A1, TNR, NLRP4, TMEM74, SLITRK4, VPS37B, LEAP2, ZNF668, GNG2, MRAP2, NAALADL2, CALML5, RUFY4, IL17F, PRAC2, CFAP68, CCDC88C, NOS3, NKX1-2, HTR2C, ZNF615, VNN2, MIMS2, CMYA5, CPNE9, TCF7L1, KRT222, POU2AF3, NKX2-4, CHD5, SNTG2, CCSER2, SHROOM3, RGS18, UTS2B, IL31RA, GUF1, SGCZ, PDX1, PPL, CCDC40, NHSL2, CHST9, CRIM1, GUCA2B, SCGB2B2, FGF12, USP10, RPRML, IRAK1BP1, VIPR1, CNN1, IL1RAPL2, PRKAR2B, RCL1, TBXT, EPHA6, PPM1K, HECW1, RPS6KA2, KCNJ6, MKX, PSD2, MUC13, EHBP1, PRRT2, HIVEP2, ASCL4, RERG, CPXM1, GAS7, STK11, PRR12, NIPAL1, ACTR10, WWOX, B3GAT2, F9, CDC42EP5, STEAP4, NPAS2, XKR4, ZFP92, COL5A2, MYOZ2, TRAF4, SLAIN1, AMBRA1, WDFY3, DAB1, APOE, DHX29, SLFN12L, SPACA1, GPR160, SLC1A2, RYR2, RLIG1, RELL1, CHL1, ADGRL3, SRPX2, TRPM6, MTNR1B, CCDC190, EPHX4, SFRP2, KAT6B, MPZL3, SRRM4, ADRA2A, HDX, SALL3, STXBP6, CFAP47, CAPS2, RGS16, CLEC1A, MINDY3, SLC26A1, SH3RF3, UBTD1, GJD4, DLX4, ADAMTSL5, MMP14, RBL2, ADAMTS18, LGI3, OLFM2, ADCY9, PEX5L, ANKRD30A, DDAH1, LYPD6B, CYP27B1, FAM20A, ISL2, IFI16, BDNF, WDR36, ADGRA1, ADGRB3, AICDA, GABRA3, KCNU1, ZNF528, FBXL4, TCF15, TNFRSF11A, CXCL14, ZFPM1, MPPED1, CEP97, GRIP1, CPLX4, GPR101, VAX2, CLNK, SENP2, APCDD1L, OVOL1, DNAH9, SIGLEC12, KLF9, MYRF, E2F7, SORL1, TTPA, PTPRE, NCAN, CDC42EP3, ROBO3, PCMTD1, CAMK4, INSL5, CFH, ELK3, MPLKIP, ARMCX4, CCDC158, DRC11, ITGA5, FCER2, RHOJ, EYS, PTN, KHDRBS2, HOXD11, GPIHBP1, MBTPS1, BMP3, ZNF264, GAB4, CALHM6, LOXL4, PFN3, KCNG4, SLC2A4, PRR15L, THBS2, PPY, LRIG1, ACADSB, EBF3, PIP5K1C, TSPAN6, OXR1, EEF2K, NEUROG3, CRLF1, MRPS35, ZNF232, SATB2, ELFN1, CNNM4, COL9A2, HMSD, EPB41L3, MAP3K13, LGI2, HTR5A, CHID1, FBRSL1, HDAC4, PPP1R14C, TAAR8, PLG, ALDH6A1, APBA1, OBP2A, PTEN, ABHD8, NALCN, DIXDC1, RNF217, CCDC85A, LARP4B, C6orf118, SHD, ARMS2, MUC2, FSTL3, MIER3, TRPM8, COL21A1, MSANTD1, AGO4, LRRTM4, SLC9A9, MPPED2, IQGAP2, CILP2, ZNF329, SLC38A2, DAAM2, KLHL1, CUL3, MEOX2, NRROS, CYSTM1, SIAH3, PSMF1, ZNF665, CAPN15, SOX21, ZNF703, CDH5, TMPRSS11D, ARHGAP15, ASB15, ABI3BP, C6orf58, SYNGAP1, SLC25A18, DIRAS3, SYCE1, SPATA20, ANTXR2, CD8A, DNAI3, SGIP1, FAM120B, BAZ2B, TFAP2D, HLA-DMA, GJA1, UCP1, EYA1, NCR2, IQSEC2, RAB41, KCNS3, STARD4, ZNF711, AKAP6, CFAP43, CBLN2, MTOR, IFNG, GCAT, IMPG1, BTG1, SAXO5, MAJIN, HLA-DRB1, PTCHD4, JAKMIP3, LSP1, ESPN, OCA2, SPEG, COXFA4L2, MOB3B, AMBP, SHBG, TMPRSS9, TRANK1, NOS1, GPSM1, IGFBPL1, DTD1, SUGCT, DIP2C, KCNIP1, LHX5, OR2W1, PRSS12, LHFPL6, OR4D10, ST6GALNAC5, CFAP46, MPO, CBX1, TMEM200A, IRS4, NRAS, LRATD1, TRIM60, HS3ST3A1, FOXP1, CYTIP, CPE, PKDCC, SLC16A14, LRRC71, PPM1F, SALL2, CSMD1, VIL1, ZNF718, CS, ADAMTS9, TTLL8, MUC5B, TTBK1, NANOS3, USP51, EXOC3L4, BTNL9, TMEM132B, IL17D, ITGB5, SLIT1, SOX3, RGS6, KCNH4, TCEAL5, LINGO3, ISM1, ANKAR, PLK5, NLRP8, LCP2, HS6ST3, NMNAT2, ADGRF4, FABP4, IL23A, SOCS3, NFXL1, NRG1, PLXNC1, WFDC3, ENPP4, TRPA1, KCNC3, OCLN, NBPF3, ACOT6, DHX58, KIR3DL2, ZNF280A, TFR2, ZMIZ1, GSC, CALCRL, GNG12, TNXB, SIX5, PDE7B, SPAG16, DLK1, CACNG2, TMEM132C, TNKS2, AVPR1A, BTBD8, IRX3, SERPINB7, TSLP, PACSIN3, RNF144A, NKAIN2, TRPM5, ATAD5, ARG2, EMX1, TGM7, GPC6, TMEM252, CHD9, ARHGAP31, FIGLA, FSTL4, F10, KRTAP5-11, SOCS2, KCNA7, MAPRE3, LIN28A, ZDHHC19, KLF15, NUS1, TP53INP2, TBX15, HOXD10, TNC, COMP, USP50, LMF1, SPDYE4, EPN3, EDIL3, ARSJ, APC2, MON2, SOSTDC1, NKX2-6, TMTC2, SCFD2, SLC5A1, PNOC, CARD11, DPPA5, ASCL2, AHRR, SOWAHB, TMC2, PCDHB14, MRPS18A, RFTN2, BHLHE22, MGMT, FBL, TFB1M, HS3ST2, GPHB5, HLA-DQA1, METTL24, CDH9, PLEKHG1, NME3, ZNF563, LGR6, GPR12, EPHB4, CHRNA4, MGAT3, HS3ST1, BFSP1, ZNF26, COPS7B, BPIFB4, TMEM200B, CLIC6, HEMGN, YIPF4, ZDHHC22, KCNJ3, SLC25A20, KBTBD8, RIMBP2, TMEM154, STMN2, NMU, MYH15, TMEM120B, USH2A, ADAM11, MMP11, SRRM3, SBSPON, SPICE1, CCDC33, PDE1B, SLC30A8, ABLIM3

Column: jcav08p0646s2.xls-UP-UCSC_REFGENE_NAME; jcav08p0646s2.xls-UP-UCSC_REFGENE_NAME_1
Caption: Supplementary Table 2. Micorarray analysis of methylation profiles between TE-1 and TE-1/R cells  Click here for additional data file
Genes (1253): TARM1, DNAH2, EXD2, C3AR1, BTC, C1orf87, SNTG2, FBXL4, RGS18, RASGEF1B, RAB9B, NCR2, BMP3, DCK, RFT1, DNAH9, HTR2C, FRMD6, RRM2, NRROS, MYO3A, NID1, TFR2, SDR16C5, MRC2, KRT77, GPR55, MTHFD2L, PFN3, SFRP1, KANK3, TOLLIP, KAT6B, ZFYVE28, HMCN1, NLGN1, HAL, ADGRL3, STK32C, SOX21, ZNF536, PRIMA1, ATP8B4, OR2W1, CORIN, ADGRA1, SATB2, FABP5, CHRNB2, C2orf66, IL1R1, C22orf31, ATOH1, GPR15, CLDN11, ZFP90, CRB1, OSBPL6, GPR12, ALDH6A1, NECAB1, HMSD, TIPE3, FMNL1, ITGAE, BARD1, DLL1, OR6S1, MXRA5, SLC16A2, RORA, SH3BGRL2, CDH11, FGF14, OXR1, VIL1, EPHX4, ZNF878, GPR6, ULBP1, ASPHD2, MAMLD1, KCNJ6, PRAC2, ZHX2, MAML3, ZNF749, TMEM132C, PLAC8L1, GRID2, GK2, SSB, LRRIQ3, MEGF11, GJA1, GIPC3, HLA-DPB1, ODAD3, ULK4, PDE3A, VWC2L, MEP1A, CRISPLD2, WNT3, LYZ, MMP11, C7orf57, ZNF718, GLT1D1, CDH13, GRIN2B, PRLH, NRK, MBD5, TMEM207, PMP2, C4orf50, ARSF, RASL11B, TTBK1, DNAH5, CALHM6, ZBTB39, OR4D10, GPR101, SYTL3, UTRN, DNAH12, GRIK3, HLA-DQB1, SYCE1, PRRT4, RFTN2, PRKAR2B, TRAM2, PRDM8, TEX2, FAM163A, EPHA1, RARA, CNTN4, TMEM132B, KLHL1, DIP2C, TGM7, ZNF256, HCRTR1, PLK5, STEAP4, MYH15, SPATA6, GCAT, TAP1, SPAG16, EPHA6, CENPW, SOHLH2, TRIM31, LY6G5C, VSTM2B, HECW1, CDK15, RNF144A, ZNF711, GRM3, TINAG, CBX1, SLC25A26, FRMD4B, ASIC2, NPY1R, RAB37, SERPINI2, TG, ADGRG4, MEOX2, PARM1, OSTN, CYTH4, ZDHHC22, COL24A1, KRT25, SHANK2, PAGE3, CFAP46, NEGR1, TRARG1, CSRNP3, APBA1, EPB41L4A, FOXI3, C20orf96, TBX15, SOX3, PLEKHG1, MSTN, STING1, UCN3, DCAF8L1, ATAD5, PDE12, KCNT2, VN1R1, FAT3, SCP2D1, FANK1, RLIG1, CLNK, GALNT9, COMP, SLC6A1, AMOT, NLRP2, KCNU1, CACUL1, RGS7BP, PIMREG, MYO1F, C1QTNF9B, ZMYM1, SERHL2, LIPJ, ARNT2, DNAH6, RGS17, ZFR2, MCOLN3, JAK1, FBN2, VAT1L, RPA2, PLXNC1, ATP8B3, SPINK13, CFAP43, ABCC8, GPC5, IFTAP, MPO, RAB3B, FBXO2, HCAR2, TMEM222, SLC6A12, BCL6, OLIG1, NLRC5, F13B, TNIP3, RFPL4B, UTS2B, PTCHD4, ANKRD7, SLC35D4, GRAMD4, PRDM13, SOX5, MAPK10, HOMEZ, MGMT, SH2D1B, ZNF532, SLC25A30, TEX26, TMEM196, ALKAL1, ANTXR2, HSF5, BRS3, SLC35D3, SYT5, DLGAP3, ZIC3, DPPA5, ZC2HC1B, POU2AF3, PCDH18, MBTPS1, SYNPO, CTSO, TMTC1, RFX4, OR5V1, MRPS35, CCN1, THSD7A, FAP, KRT27, CCDC28B, CCNY, FANCF, ENPP5, ABCA7, ZFP92, MGARP, SOCS2, IL17F, PSMF1, PTPRE, SUPT3H, USP10, TMEM200B, C1QTNF7, CARD11, CFHR5, RIMS1, ACP7, TGIF2LX, EFNB1, CSMD1, SLC16A10, NEURL3, INSM1, IL12B, NBEA, EPHA10, CAMK4, KIAA0319L, HIVEP2, BCHE, CMYA5, SGCZ, FBRSL1, SLC10A4, SLC9A5, AICDA, MOXD1, CPXM1, FABP4, ITIH2, COL5A3, SYTL2, CPXCR1, RTN4R, GAREM1, ARSJ, TTLL7, SLAIN1, MAN1C1, MPPED1, SLITRK4, SLC35F1, MAL2, ROBO2, ID2, PCDHB8, HOXD1, ROBO3, MMRN1, FAM20A, IL23A, NOL4, VWA3B, VENTX, VWA5B2, EVX2, TMTC2, IL2, ARHGEF26, KCNG4, ONECUT1, TKTL2, NSUN3, MAST3, SALL2, DHX29, MAGEA1, HNF1A, CDPF1, BAIAP3, HLA-DMB, LMAN1L, MYL5, IL17D, DGKA, PNOC, NKX1-2, PAQR9, ADRA2A, TENM4, TMEM65, COXFA4L2, SPATA16, ANTKMT, ADGRB3, CHL1, CHST11, SLFN12L, NUS1, SGIP1, CS, RBFOX3, SLC1A2, C1orf185, PLCE1, KCNJ2, MAP3K13, KLHL32, PDE3B, LRRC71, COL3A1, LYVE1, ING5, CLYBL, SLC24A2, DNAAF9, KCNH7, GHSR, ZNF773, TSNARE1, GAPT, CPE, RYR2, CCDC177, LRFN2, IHH, PRKCG, FEV, PLPP4, DRC11, PKDREJ, ESX1, CSMD2, CCSER1, CDX4, SLC30A4, CYP27B1, TBC1D32, RSL24D1, NINL, SCGB2B2, MGAT4C, CLEC4D, SPDYE4, ANO9, RNF152, TRPA1, TBC1D1, KCND2, TCF15, DKK2, ADAP1, ASB15, TDRD12, FGD5, ADAM19, TSBP1, MAGI2, FLRT2, RSPH6A, COL19A1, UBTD1, PDE1B, TMEM181, GPR160, NIPAL1, MTNR1A, SENP2, CYP3A7, SLC6A13, GATB, ZPLD1, FEM1A, AP1M2, XKR4, STUM, MYO10, ARG2, ARHGAP22, CFAP47, CCK, OLFM3, NDST3, WNT6, GJB2, C6orf118, ITGA4, NRXN3, CHUK, ABCA1, LARP4B, HDAC1, CDH6, TFAP2D, CD8A, ROR1, PGCKA1, PIH1D1, ENTHD1, DUSP18, ST6GALNAC5, CACNG7, ASPNAT, POU4F2, ZNF154, WNT8B, GLMP, KNDC1, TMEM74B, SLC19A3, MTOR, SLC14A2, ADCY8, BCL2L2, KCNB2, FBXO16, GALNT10, TRMT9B, LGI2, CRYGA, ODAM, ANKRD37, CCDC3, GRIK5, SALL1, SPANXN3, BMAL2, NEUROD2, DIXDC1, TPPP, TAF3, EDDM3A, HS3ST3A1, CPLX2, EYS, KCNG2, F10, CCDC141, LRMDA, MEDAG, SYCP2L, AKAP11, PIEZO2, SNCAIP, PDCD1LG2, MAPRE3, OVOL2, TMSB15A, BAZ2B, MT4, HLA-DMA, B3GALT1, RASGEF1A, ATP8A2, IQGAP2, CD180, CRTAM, RBM5, IMPG2, MUC13, SLC48A1, TRPM8, ADRA2B, SLC34A2, SPACA1, NMNAT2, BTNL2, RTBDN, ADGRB2, VWA2, KBTBD11, VSNL1, NDUFC1, RGS21, GRIP1, FSTL4, WSCD1, FAM194C, CACNA1E, MAJIN, OR6B1, PLEKHF2, FAM171A1, PELI2, KRTAP24-1, GRB10, ZNF560, GSC2, SCML4, COL1A2, BRSK2, ARHGAP35, ANKS1B, TCEAL2, HELT, TNNC1, CDO1, SRRM4, NMU, ALOX12B, HRH3, TCN1, RAET1G, EFNB2, NPY5R, CACHD1, MEIOC, KLHDC4, NKAIN2, PCDHB16, MUC2, OR2AG1, CCDC85A, SPANXN5, AP3B2, TLX2, FAM184B, PABPC3, SOSTDC1, EPN3, GSC, LGI3, PDE6H, WASF3, FAM171B, DGAT2, MAST1, MKX, RHBDL3, GCA, IL1RAPL2, PCYT1B, NPFFR2, MIS18A, UCP1, SAXO5, DRC5, MYRIP, ARHGAP15, KRT222, DDIT4L, MEX3A, TMEFF2, SERPINB13, ZNF347, DDX56, GPHB5, FAM149A, ZNF7, ZNF329, STMN2, OR2B2, WWOX, PSMD1, GSTA5, ADGRL2, BARHL2, DYNLT5, GLIPR1L1, TLX3, PSMB11, ENPP3, ERC2, PDE1A, DIPK1A, OTP, SV2C, GLIPR1L2, MTMR6, PTCD3, GABRB1, CLPSL1, PEX7, TRIM58, IFIH1, HOXD10, VIPR2, CRLF1, GALNT13, GRXCR2, STAM2, LINGO4, RPRML, SYNPR, PAQR8, GALNTL6, FILIP1, FOXI2, HAND2, IGDCC3, DEFB108B, WDR36, ABLIM3, MCEMP1, PNMA8B, OR7G2, TEKT3, CFH, CALCRL, TRPM2, ADAMTS18, ADAMTSL3, GPX6, TCEA3, GUCY1B1, OVCH1, HLA-DPA1, OSGEPL1, HS3ST1, DAB1, DPYSL5, GABRR1, RPS15, AK9, OR52E8, BDNF, SALL3, MBOAT2, IPO11, LHX8, KCNB1, GPC6, CHRNA4, ZFPM1, MTCL3, ALX1, MORN1, LEAP2, EVA1B, MERTK, GDNF, EMC9, KIF1A, LRRIQ4, LNX1, UNC5D, ZNF827, INSC, UNCX, DOK6, WNT9B, MAML1, CCSER2, RDH16, PIAS1, PLEKHO2, LRFN5, PPP1R12C, ZNF530, DSG1, AP2A2, SCRT2, PCDHB4, DLK1, MMEL1, CSTF2, GNG7, TRIM2, DRD1, XKRX, EDNRB, GPIHBP1, DOCK4, HAUS3, TMEM154, DNAH7, ADAMTS19, NAALADL2, CRYBG2, VGF, NXN, CNPY1, ENPP6, STOX2, WDR49, GPR137B, LHFPL6, GNG2, ZFPM2, NOTCH4, SDK2, OCLN, VIPR1, FZD3, SLIT3, SLC26A1, FSTL3, LRRC8C, TAS1R2, SCGN, SYT4, ACADSB, HOXD12, CD40LG, EAF2, LAMP5, PDE7B, TNFRSF1B, GPKOW, MTNR1B, THBS2, CD81, FRMD4A, CDC42BPB, CEP15, ZNF232, SAMD9L, STK38L, CDCA3, SOBP, TBXT, PER1, ZNF25, NLRP8, SRGN, SPOPL, USP29, SLIT2, ACOT6, FOXC2, TRPS1, CD28, TMEM74, CACNG4, SPATA18, ZDHHC19, FRMD3, KYNU, CAMTA1, NR2E1, EPDR1, SCOC, PTN, CCDC89, ELK3, ISL1, ST18, SHROOM3, MCC, TMEM200A, DCC, TTC29, SNTG1, NWD2, ZNF20, ISL2, CAPS2, HS3ST3B1, SEMA4C, WDR72, NEUROG3, GLIS1, CYTIP, FAM124A, EPG5, SCGB2A1, TMEM174, COPS7B, ZNF280A, LIN28B, ERICH3, ANKK1, TRPM4, SLC30A8, TNFRSF11A, NBPF3, TNXB, EPHB3, SLC40A1, ELOVL4, NKD1, RERG, COL4A2, GLYATL3, CCDC149, PDE1C, NIBAN1, SLC12A1, ZNF573, CXCL14, DSPP, CEP135, HS3ST2, FAM216B, HAPLN1, RNF215, CYB5R1, ADAM23, OR5A2, TIAM1, CRYGD, ZNF385D, IFITM5, TTLL8, DYRK4, SLFN13, CHCHD6, HCRT, FAM78B, SOCS6, COL21A1, TAF7L, OBP2A, GALNT17, NEMP2, CRTAC1, RPH3AL, ITGA8, PCDHB14, KCNIP1, PPP1R14C, NDNF, PDX1, CLIC6, TNFRSF19, USP50, HLA-DQA1, ANGPT1, MYOZ2, LRP2, HLA-DRA, BRINP3, TNC, CYP26C1, KLF9, TBC1D21, SHISA2, XKR6, SLC39A14, DGKI, FOXP1, USP30, INPP5A, NOVA2, C11orf87, LRIG1, BMP7, TMEM47, GPR151, TPH2, S100A9, MAGEB4, ADCY2, LRP1B, PACSIN3, ASCL2, CTXN2, LRRTM4, KCNC3, ADAMTS9, ANK3, TMEM252, REM1, DTD1, CDS1, AKAP6, DIPK1C, LSP1, GPR39, EHBP1, LMBR1L, HES3, FBXO39, NANOS3, IFI16, SHISA6, TCEAL6, FUT9, CCDC158, ARX, HLA-DRB1, ACAT2, VNN2, IDO2, CCDC146, KIF5A, TMPRSS11E, CHGB, ABHD8, DYNLT2, RAB11FIP4, CNDP1, OTX2, DNAI3, CFAP68, RHOJ, SOD3, FGF12, JAM2, CHD5, MGP, ST8SIA6, DBX1, QPRT, GATA4, IRAK2, KHDRBS2, TNFSF15, OR52B6, EPHB4, ZBTB7C, LGR6, RBM15B, NCAN, POLR2K, PLA2G3, UGT8, TRDN, KCNQ1, PEBP4, PLG, RBM20, SLC25A20, HOXA3, ANK2, TAFA2, ABI3BP, GULP1, ZNF721, ENPP4, CHST9, TUBGCP6, SRFBP1, FGF10, CHRNA9, PTF1A, FAM24A, ERMP1, NKX6-1, EIF1B, IRS4, FAM120B, ZMYND10, PRKCE, ZSCAN1, VEGFC, DMRTA2, PCDH11Y, CASKIN1, TGIF2LY, INSL5, ZNF575, RPS6KA2, DMRT1, CABS1, HEMGN, ADCY9, NKX2-8, TRPC3, HOXD4, LACTB2, MYOM2, NRAS, GRK5, OTOS, UNC5CL, C18orf54, MACF1, KRT26, ADAM2, SCGB3A2, ZNF236, PCDHB2, SLC22A3, GAS7, USH2A, HOXA5, CRACD, F11, ST3GAL6, HS6ST3, RELL1, PLXDC1, C2CD4B, CPNE9, SHCBP1L, JHY, HPD, SCN9A, PGK1, PNKD, NAA11, TMPRSS9, CHID1, VSTM2A, SLC5A1, STK25, ZSWIM2, RIMBP2, DDAH1, ADARB2, ELSPBP1, ITGAX, GABRR3, CCDC33, MPZL3, PRR16, FCER2, CBS, ATP6V0A2, KCNH4, CST9L, SLC9A9, DIRAS3, DAW1, CDK5R2, RTP5, WBP1L, GINS4, DPYD, THAP6, CCDC88C, NDST4, EBF2, COX7B2, BTBD8, GJD4, FNDC1, ATP13A4, SPATA9, ASCL4, SHBG, COL26A1, ANGEL2, PCSK2, MPP4, CDH19, SHISA3, TMC2, M1AP, DLGAP2, KIF5C, ZNF17, GCG, CDH9, RAI2, PADI1, MRGPRX3, PCDH20, IGFL2, PDGFC, ITGA11, ANKRD55, BFSP1, RP1, TACR3, RTN1, ZNF280C, GREB1L, GPM6B, TRAF4, SLC9C1, ID4, TRNT1, HTR5A, DPYSL4, ZNF26, EGR4, FPR1, LRRC4B, SUGCT, NTN1, ZYG11A, ILDR1, EBF3, C5orf52, NCLN, NAV3, CCDC160, ADAMTS6, SRPX2, IFT52, LHX5, MRPS18A, GIMAP7, SHANK1, CABP5, ST8SIA5, PAG1, ST8SIA1, XPO6, HLA-DOA, RAB41, CHST1, QRFPR, HLA-DQA2, TRANK1, IL31RA, VAX2, YPEL1, SLC12A7, C2orf80, NMUR1, KCNS3, ADRA1D, SH3RF3, TMPRSS11D, PRKCQ, ISM1, GPR19, SIAH3, PARVA, MUC5B, CELF5, MYO1D, CALR, ZNF264, NKX2-4, CIMIP2C, HS3ST5, PYDC2, C10orf90, ZNF570, NUBPL, CRH, ARHGAP31, LMTK1, C6orf58, YIPF4, ABTB3, IGFL1, ZNF804B, ADGB, C1orf146, SIM1, C2orf72, BMP6, SRRM3, TRIM62, EDIL3, ZNF717, GPS2, CLEC1A, IL1RAPL1, PRSS12, MPPED2, EEF2K, MAP1B, SH3BGR, CALML5, COL5A2, FABP9, CARMIL3, MYH10, NADSYN1, MMD, AP1G2, GYPB, TECTA, ZMIZ1, ZCWPW2, PDGFRA, GNG12, NRG1, CDC42EP5, DZANK1, LRRFIP1, LZTS1, UNC5C, CAMK1G, DCTN2, NOS1, PLXDC2
